Paper: PMC3412624
Gene lists read by software from the paper's tables and supplementary files (Rummagene). Names were converted to human gene symbols, whatever the organism studied; row order is not kept.

Column: v1.xml-Table_2-Gene
Genes (8): BAZ2B, BTRC, CAMK4, DCP1B, IL17F, PRB2, UBASH3B, WWOX
